Paper: PMC3174208
Gene lists read by software from the paper's tables and supplementary files (Rummagene). Names were converted to human gene symbols, whatever the organism studied; row order is not kept.

Column: pone.0024757.s002.docx-0-SNP
Caption: **Table S1**  Cochran-Armitage Trends Test Result for the 147 Tagging SNPs. (DOCX)  Click here for additional data file
Genes (26): AHCY, AMD1, BHMT, CBS, CHDH, CTH, DHFR, FOLR1, MAT1A, MAT2A, MAT2B, MTHFD1, MTHFD2, MTHFR, MTR, MTRR, NNMT, PON1, PON2, PON3, SHMT1, SHMT2, SLC19A1, TCN1, TCN2, TYMS
